Paper: PMC12894161
Gene lists read by software from the paper's tables and supplementary files (Rummagene). Names were converted to human gene symbols, whatever the organism studied; row order is not kept.

Column: 10565_2026_Article_10143.nxml-Table_1-Name
Genes (6): FTO METTL14 WNT7B METTL3 HOXA3 WTAP
